Gene lists read by software from the paper's tables and supplementary files (Rummagene). Names were converted to human gene symbols, whatever the organism studied; row order is not kept.

Genes (112): POU4F1, TMEM102, IL21, CCL20, PLIN5, FKTN, OR4F3, DVL2, CBR4, ADRA1B, NDUFAF6, CXCR3, ADAMTS19, GNA12, DAB1, ZNF451, ZNF616, ANKRD23, TOR1B, LTA4H, XRCC3, UBQLN1, CKM, RXRA, SLC22A25, TAS2R9, HBB, KCNQ1, CHMP2B, MAGED1, MT3, SEC61A1, LRRC19, TARS1, NLRP12, G6PD, HES6, CSK, TMPRSS3, GJA3, MAPK3, AIFM1, KIF21A, KLHL40, TBC1D26, DNAJB9, GAS2L1, GGA3, SSTR1, NHERF2, TFRC, FRS2, SEC22B, ALDH1A1, PRPSAP2, ZNF598, PCGF2, SOCS6, MEN1, SERPINC1, TTBK1, EDNRA, CEP164, FBLN1, GOLM1, TGFB1I1, FGF9, TIMM22, CEBPB, SHC2, EIF4EBP1, TP53INP2, STK38, ACOD1, SDK1, ROBO1, ADM, MAPKAPK2, CAV1, HSPA6, FGF8, PRKAG2, NPL, ERBB2, CBFA2T2, GPR55, RAC3, EGFR, H4C16, CHRM4, ZNF207, MRPL50, C18orf32, SRC, SMARCC1, GNA13, PSME1, STRN, TRIM32, IGF1R, FANCL, CLIC5, RTN2, IQGAP1, HDC, OMD, HIF1A, USP17L2, ANGPTL3, OR9I1, NRBF2, PPHLN1
Column: pone.0200003.s006.txt--Unnamed_1007

Genes (113): MEFV, NPM2, ROS1, CD300A, CHST9, PCDHGB1, GHRL, SPTBN2, VPREB1, ERN1, MMS19, TSG101, ENOPH1, TRIM48, CTRC, GCN1, LETMD1, VPS28, P2RX4, RAPGEF3, CCDC47, IRAK1BP1, PF4V1, LGALS9, CD38, SIPA1L2, SMAD2, IHH, TRIM21, MTIF2, FLNA, BAZ1B, GAMT, MRAS, NMB, CXCL1, PSMD5, PCYT2, SERP1, PEX5L, BIRC7, CSF1, FOXA1, CTSS, GAB1, CCL4L2, ST8SIA4, ACTL7A, TAPBP, RBM44, SFRP1, MAP2K7, GPR27, ACVR2B, BPTF, ERBB3, FER, BATF, VEGFA, KPNA3, SMARCAD1, NDUFA7, GDF2, BBC3, NXT2, SPHK1, UQCC2, CSK, FARP2, OASL, TBC1D4, NUMBL, CYP27B1, PKDCC, DENND5B, VAMP1, GATAD2B, DVL1, SLC7A4, NECTIN3, CD4, AKAP3, MTPAP, AVP, CATSPER2, ADSS2, PSMA6, SRSF6, PLCG2, SFRP2, MRPS14, LRIT3, HTR5A, BTBD8, KRT8, ARHGEF7, CX3CR1, TRIM28, HES1, TBX20, FLT1, FZD3, PDE4B, ZC3H8, GNAI3, TIGAR, SFPQ, PDE6G, OMD, STRAP, GLRX2, PAX7, OR2A12
Column: pone.0200003.s006.txt--Unnamed_1008

Genes (113): TGFBR3, CTSZ, PANX1, NKX2-3, PRKN, PAF1, FOXJ1, RAD9A, B4GALNT1, KCNA1, CDC6, THBS1, RAB4A, KARS1, HUS1, SHROOM4, KCNJ14, ARL17B, KNG1, SLC1A3, PPP1R15A, MAP3K2, EP300, YBX1, IGFBP5, KLRD1, ATP12A, ZSWIM4, ATP2C2, MOB2, SNX33, ALDH7A1, PRDM14, OR10X1, H2BC1, KMT2A, GOPC, NBL1, HMGB2, GADD45A, TENM1, PLXND1, ELANE, MAP4K4, DCN, ETV1, NDOR1, CXADR, LILRB5, BUB1B, TMEM37, STAU2, WDR19, IPO5, CCR1, SLA, ZNF675, CEP43, DDX52, RRAGA, OR51E2, TMPRSS15, ATP6V0A1, ETV3L, SYNE1, HAUS1, MYH6, CCL5, SKA1, CCNYL1, H2AC17, CALR, EXOC5, ASAP3, ELMO1, SNCB, DLG1, YES1, IGLL1, CDH13, PAQR7, APOC2, PTPRD, OR52M1, DDX31, ID2, PIGB, TEK, OR4E2, PACSIN1, PPARG, NR3C1, TCF21, HSPH1, STX12, SLC9A9, TMED1, LIPI, FNBP1L, EMP2, AURKB, PEBP1, PTEN, ATF6B, ADGRA2, TLN2, RAD1, NR2E1, NUP62, ATP6V1F, SAP30, MTHFR, HTR2A
Column: pone.0200003.s006.txt--Unnamed_1009

Genes (111): OR2T11, GIT1, TSPYL5, NBR1, CIITA, BSN, SAR1A, PPP1R13B, HLA-DOA, AIM2, MCM3AP, CKLF, UCN2, STK11, ZNF207, H4C8, KIF4A, ITGA2, SLC11A2, NEK2, FCER1A, SMG1, NLRP6, EIF3E, KATNB1, DAOA, ALDOB, CCL3L3, MED16, AHI1, LEPR, NDUFB6, NLRC4, CRTAP, FURIN, HDC, FAM76B, PSME4, MTHFD1L, ZNF16, RNF103, LYN, ATP5F1C, RAMP1, RAB11FIP2, RHOQ, TRPV4, MAP2K6, GNA11, EIF1AX, AKR1C4, CHI3L1, CCR1, NDUFB5, SPTB, MRPS35, TIMM8B, PGLYRP4, ARL4C, LST1, APOA1, RELL1, GPR17, CDH4, RGCC, PAXIP1, CDK1, ZFHX3, GATA3, AMZ2, DUOX1, QTRT2, CST1, APBB1IP, ASPH, REPIN1, GJA1, TEC, CCL3L1, HLA-DQB2, RPL24, TENM2, CLPX, KCNAB1, ITGB3, S100A4, SFRP1, INTS2, BMF, PCARE, IRAG2, CEP72, IL18BP, SDC2, FICD, MTA1, GLIS1, L1CAM, ADM2, GRIN2B, ALKBH7, PROC, THRSP, DKK4, CPA2, NIPAL1, IFIT1, MOS, WFS1, CPEB2, CYP11A1
Column: pone.0200003.s006.txt--Unnamed_1010

Genes (113): SRMS, IL22RA1, LITAF, CYBA, GSTA2, LEPR, ATF5, INSR, PCDH12, CPT1A, RPS11, RNF213, PKIA, TPH1, BAX, PNPLA2, AK4, CC2D1A, LRP8, SMG1, RAD9B, ATP7B, ZNF564, IL31RA, BRD3, ARSJ, PRKCG, TRIM66, NECTIN1, F2R, IRF7, TXN, MTNR1A, LMX1A, MICAL1, MEN1, EIF4EBP1, CUL4B, EAF2, NIPA1, IRAK3, EEF1B2, ABCA10, KRTAP4-6, CTDNEP1, LILRB2, OXT, BCL2L1, IL6ST, GPR37, AHNAK, THG1L, SRGAP2C, APOA1, OR10G9, CNTN2, KCTD13, PODN, GABRE, MAPK8IP2, DUSP19, GSS, TERF2IP, APCDD1, MAPK9, SLC19A3, KAT5, HIF1A, AP3M2, WDR43, FGD6, ATP6V1H, H3C4, ADAM10, IRAK4, CPE, LILRB5, SERPINA1, FGFR3, SDCBP, KLK7, TRERF1, RGS19, DTX3L, UHMK1, CCN1, TENT4A, ERCC6, RNF222, BMP15, KMO, MYOCD, PFDN2, DHCR24, RPS13, COBLL1, CATSPERB, LY96, PHACTR1, ANPEP, CCNE1, HACD3, PRSS12, DRAM2, SDHB, PSMC4, NME9, SLC25A2, VPS33B, EIF2B2, ABCA12, NOD1, PDGFRB
Column: pone.0200003.s006.txt--Unnamed_1011

Genes (113): SEMA6C, IL13RA1, ATP5F1A, SNF8, EPHA1, HBEGF, APLP2, CD300E, MAP3K20, MTMR6, IFI16, GDF9, NFIB, EXO1, MYC, PRMT1, GTF2H2, PRKAA2, TPGS1, NUFIP1, SKI, PTAFR, WIPF1, SRR, CSNK2A1, TBR1, RPS7, FGG, ALDH7A1, PCDHB11, KLRC3, ARL1, CEP290, POLR3E, CCL14, HCN1, CD74, PPP1R26, ORMDL2, NPY2R, SLC44A4, RAMAC, GLI2, UBC, CD300A, CAV1, MARK1, SLC22A31, HDAC2, UBR2, OR6C76, SMAD9, NOP58, AGMO, EPHA10, FRS2, CHEK1, UFL1, NME9, CASP8, LRRTM3, RORC, HTRA2, PINK1, CDK2, RNF139, EZR, CELSR2, GORASP1, ALX1, IFNA13, PDIA2, ADCY7, GDF15, ARPC1A, CD3E, HOXA5, PAK3, NUP205, UGCG, PALM, DPM2, CELA1, CSF1, HCK, ID4, PRKAR2A, PTK7, NR1H3, MLC1, CASP3, SYVN1, CCNH, MYOC, UBXN2A, NGEF, WNT1, TMEM106B, RITA1, KIF20A, YAP1, SPART, PARK7, HBA2, SRD5A2, CEBPA, PDIA3, PML, NDUFC2-KCTD14, ATP6V1A, DIPK2A, MRPL16, THRA
Column: pone.0200003.s006.txt--Unnamed_1012

Genes (110): GPAM, BNIP3, ZNF280D, MRPL55, KCNJ12, MELK, DNAJC21, OSM, ZNF207, TCF21, ERBB2, OR8G3, OLFM2, NMRK2, RACK1, SFTPA1, AARS2, HTR2C, NPL, CLN6, MAP3K15, TMOD2, PGGT1B, THEMIS, FOLR2, DLL1, PIP5K1C, CSF1R, CSF2, SIPA1L1, SNU13, EPAS1, OMD, DKK3, RHOQ, FKBP6, IL27RA, CEACAM6, UQCRFS1, BMP7, RPL27A, GJA9, RGS9, LGALS3, CASP1, RNF25, ERP44, ASF1B, DNAJC1, RPRD1B, ADIPOQ, SOD1, JAK1, RCOR3, CARD10, GABRR2, GLYAT, TMEM131L, MKKS, GRM5, DAB1, ELAVL1, GPR50, NUCKS1, SAA1, CNST, RARG, RIN1, RPS6KA3, CSNK1D, CUZD1, DCTN3, ARHGAP4, CYP2C9, FGF13, TAS2R20, NUDT16, XBP1, CIMAP2, ERBB3, CST5, PCSK9, TLR7, PIN1, PIK3CG, ANGPT1, BPIFA1, RPL37A, HOXD10, NANOS1, GPR85, CCL4, GAS6, RPTOR, PDCD6IP, TGFBR3, UBE2NL, CUL3, SPIRE1, RFTN1, PTGIR, HMBS, PEX14, DERL3, MND1, TIMM9, LEUTX, RTN4, GATA4, PAQR3
Column: pone.0200003.s006.txt--Unnamed_1013

Genes (109): RARB, DRC11L, IRF7, DACT2, APOA1, SLC16A13, AVPR2, RASGRP3, REL, RAMP2, SCAMP3, VDAC2, CANT1, SLC31A2, MAPK8, RNASE2, RXRA, NAALAD2, DHRS3, NHP2, SNX8, IRF4, EYA1, PSMC3, NCOR2, CARD6, MIB1, PRDX5, PPP1R13B, HID1, SIX2, OSBPL7, CCL13, XYLB, IVL, PURA, TFAP4, MBD4, JAM3, NKX6-1, NKAP, GCLC, SLC12A6, YWHAG, CDH2, VDR, DDX5, MCMBP, FERMT2, RGSL1, CTNS, ATP6V0D2, MALL, ZNF3, P2RX7, FRZB, PPARD, CYCS, FOXA2, ANAPC11, TTC28, EIF3K, ALPL, SLC25A5, HGF, PSMD6, COX4I2, S100A14, GET4, TBXA2R, SPTBN5, CLCN4, IL15, PROCR, LILRA2, MAP10, KIF1B, E4F1, DNAJC17, SUPT3H, FOXE1, KLHL17, MALT1, HDAC8, SEMA6B, SNAI3, BRS3, P2RX4, DYNLL2, AEBP2, FLNC, CKMT2, SLC25A2, RB1, IFITM2, DMD, DIPK1B, SLAMF1, PICALM, LMTK2, ARRB2, AKR1C4, ITGB8, TP53, MRTO4, CASP9, LEF1, ERLIN2, DDIT3
Column: pone.0200003.s006.txt--Unnamed_1014

Genes (110): XRCC5, OR5AS1, ATP13A3, SUMO3, ARHGAP35, CCDC91, ADAMTS17, TAL1, MAP3K6, NSMCE1, MECOM, MYH8, MYB, OAS2, FRS3, CXCL9, CD81, ATP5MC2, NUDT13, AZGP1, DKKL1, EZH2, MTA3, PPIA, CLCN4, CNTLN, CAPN2, MLKL, ABCA2, BTK, THRA, BOK, CDH16, ZRANB1, PSMB1, LRP1, DDIT4L, ZC3H11A, CBLC, APOC1, RXRB, DGKQ, BCL2L11, MAPK14, IFITM5, AURKAIP1, GJA3, TLR5, SRD5A2, CDC42, XBP1, FAAH, LARGE1, P2RX5, ARF1, ARVCF, MAGI2, CARTPT, ZNF732, TRAF6, OR4A15, KIF23, BMP4, MDM2, IFNA8, VEGFD, RANGAP1, OLIG2, EED, SUN2, PIM2, FGF14, ARL6, CDCA3, DFFA, CROCC, SNAP29, FOXO3, RNF151, ZSCAN22, GPS1, OASL, TRDN, PSEN1, AKR1C2, GPR85, HNF4A, STXBP5L, PHOSPHO1, OTOF, SPMIP6, MRS2, AQP1, OAT, PICK1, MT1X, ARSK, ASH1L, DHX58, LHX6, TGFBR1, ABI3, SCN1A, CTSH, IFT81, ADGRB3, SLC12A7, FOXD1, IL27RA, SFRP2
Column: pone.0200003.s006.txt--Unnamed_1015

Genes (110): PLXNB3, IL13RA1, LMX1A, CYP26C1, AXIN1, HOXC11, FUNDC2, PDPN, KPNA3, HUS1, PPP2CA, LHX5, CNNM4, NDUFAF2, FMN2, HLA-DQA2, RIN2, PTX3, MYADM, SPTA1, LRBA, SYVN1, PRPS1, SERPINE1, NEK1, STAT6, MNT, CHMP4C, CCHCR1, TCIM, ANXA3, APAF1, SGTA, HM13, OFD1, CDC16, USP33, CFL1, NAV3, FKBP4, JPH4, DCN, NRL, MTOR, PF4, NMRK1, STX1A, PDCD4, ATM, DRD1, RAC2, GLS, GRIK1, RNF10, ZNF280B, FBXW7, TGFB2, BCL2L1, SEC61A2, CBX8, UBE2J2, KCNA4, ESR2, KLHL12, CPEB3, TSFM, RARB, UBR1, ALDOB, CCL21, STC2, TSPO, USE1, RAPGEF2, NDRG4, TMPRSS11E, IL12B, POT1, MYO1D, UQCC2, KLRC3, RTN4IP1, ATP9B, PDPK1, CSGALNACT1, GLUL, PRAMEF15, HES1, ROPN1B, MDM2, RPS8, F2RL1, LAMTOR4, PELI3, GPLD1, HMSD, C1QTNF3, H3-4, TMPRSS9, CACNA1A, CANX, CD83, GLP1R, BRAF, CYP11B1, OLR1, OR4D1, KIF20B, WWOX, PHLDB2
Column: pone.0200003.s006.txt--Unnamed_1016

Genes (110): MST1R, VDAC3, ALS2, ELOVL5, ACP5, RBPMS, CKAP2L, RPN1, ZNFX1, PLXND1, ELANE, SORBS1, QTRT2, CDK5, AP1G1, BAG1, PSMD12, OSR2, ADAMTSL2, SULF1, UBE2J2, AXIN1, RND2, HACD3, TJP2, IL22RA1, RPL30, EZR, TNFRSF10A, KDM8, HFE, GJA1, AREG, LXN, VAPA, FGFBP1, FOXA2, SKIL, CCR2, SMAD5, DRD4, PDHB, TNFRSF1B, CTNNA1, MYO6, IPO4, DGUOK, RGS9, NAPA, PRELID3B, SAV1, ELAVL1, STS, CNIH2, PLCZ1, PDE3B, EPHA3, EEFSEC, IFT46, SMO, PLCG1, AVPR1B, GSK3B, ATL3, APP, PRKN, TTN, MRE11, SDC4, PTPN6, RAB11A, GABRG2, SCO1, DUSP5, AP4E1, CORO1B, FOXH1, MAGEA2, CRHR2, GPR37L1, NELL1, STX11, CETP, PIDD1, SERPINE2, IFNW1, ADORA2B, ARSB, KCNA4, SLN, SCIN, CCL11, SLC27A5, SNX25, RPL23A, SIN3A, H4C5, VCAM1, SLC33A2, HESX1, ALOX12, AFF1, GH1, RHOJ, PSMD14, PRKG2, ZNF488, ZMAT3, H2BC21, PCDHA8
Column: pone.0200003.s006.txt--Unnamed_1017

Genes (109): TP53RK, NIF3L1, SHISA3, JKAMP, DRD2, POLR1C, GPS2, DCN, PCARE, TRIM14, SEMA3B, FOSL2, CAV3, RSU1, TBCEL, ZNF311, BNIP3, INSL3, ATP6V1E1, ITGB8, ZFPM1, PHYKPL, DEFB103B, CHMP4A, DCLRE1B, ALDH9A1, MPIG6B, NR1H2, SNRPC, JDP2, CHAT, ADPRHL1, CSGALNACT2, CDH4, GRID1, BSND, ZNF185, ATP5MC3, MMD, SNX1, GPR55, ARHGEF11, ENPP3, NCAM1, LOC102724197, IL17A, PRKCZ, IL5, GLI3, SPINK2, CDKL2, GJC1, PRLR, GK, GBP2, SLC25A29, AKT1, DMC1, THPO, KIRREL1, ABCA7, COXFA4, NOTCH1, RPS10, ZNF354B, AP5M1, ASIC2, NOS1AP, NAP1L4, PSPC1, CEL, PPP1R13L, DUSP19, TUBA4A, SKI, ARFIP1, ARHGAP33, MUC20, NAPB, APC, KL, MTMR2, HASPIN, CD1D, THBS4, ACKR5, GNA13, R3HDM2, MAGI2, AP1S3, USO1, FUBP3, TTK, RHOG, SLC3A1, SLC7A8, GEN1, AP3S1, BCL3, NRP1, NCK2, TLE3, PLAU, PSMD3, CPD, IFNA4, STK26, GAMT, PEX16
Column: pone.0200003.s006.txt--Unnamed_1018

Genes (111): LMNA, USP43, PSMB7, NKX2-6, MOV10L1, NUCB1, CPE, SCARB2, PCM1, SMAP1, DEFB131A, OR10K1, WNT7A, PLA2G3, PPP1R26, LEP, OR2D3, HCN3, CERK, SPPL2A, EZR, PRKCH, CAV1, MAL, RPS6KB1, PRKCD, COQ9, MYBPC1, PREPL, HAUS3, EPM2AIP1, TDRKH, PRKCG, RAB1B, RAB2B, PHKG1, CBY1, TBC1D14, SERPINA5, NFATC4, HASPIN, RABEP1, HYAL1, TRAF1, KCNAB1, PRKD3, CA3, VDAC1, ACER2, MOV10, OSGIN2, TNF, HDGFL3, SALL1, RANBP2, PRKAA1, RAB3C, MYO1C, NFATC1, ARHGAP6, ZBTB17, SLC4A1, EPHB2, SMPD3, CLIP1, AZGP1, WNT4, A4GALT, OCSTAMP, KMT2E, UBC, TOP3B, GLRX, LGALS9, TBX19, PDGFB, AHNAK, DEFB110, INHA, CGGBP1, LDAH, NUP62, AXIN2, KIF19, CDK10, ENPP3, GP1BA, F7, CLASP2, MTERF4, HSPD1, GABARAP, GRIN2C, REL, IGFBP6, SLC26A5, STRAP, SIAH1, SHH, MED25, PDE6A, IVNS1ABP, OR1L4, MIS18A, UCN2, COPA, RNF135, SULT1A3, DPY30, WIPF1, LIF
Column: pone.0200003.s006.txt--Unnamed_1019

Genes (113): POR, ZWINT, PKN2, OXSM, HP1BP3, ALAS2, PSMC6, C6, S1PR2, HSPA8, SDHB, ATP1B2, TCF12, C5AR2, KPNA2, PRAMEF7, DAPK3, PINK1, PGM3, MRPL55, MADD, CSTF3, DNM2, SLC26A5, NCK1, SDC4, RGS11, HRH1, MRPL51, TRABD2A, TRAF6, SLC25A15, CLIC5, ABRA, AXIN1, PSMD1, GTF2H2, KIF5B, TGFB1I1, UCN, ELOVL7, TPH2, CNTN1, EFHD1, SNX20, CD300A, ANO9, APOC3, GLUD1, UNC5A, MYO1A, TEX101, LHFPL5, ITPRID2, RNPS1, CLTB, EGR1, ITGA3, FBXO5, CPAP, NFKBIB, LRIF1, BET1L, APOA5, TLX3, H2AC18, NDUFA13, F3, POLR2C, GCLM, ATXN3, AP2B1, GDI2, ZNF541, ERBB4, PLAAT3, IKBKB, BCKDHA, IRAK2, RPRD1B, PVALB, RAB40AL, SOAT1, SPIN1, AZU1, KCNH8, SGK1, ACKR5, TTLL8, TLCD3B, KCNE3, XRCC5, CHEK2, CKLF, CD83, OR8H1, GLIPR2, CIAO1, F11R, KISS1R, GABRA6, LILRB4, CACNG8, MRPL44, UQCRFS1, BTK, TMPRSS6, ARX, CFI, ISL1, SCFD1, HEXB, RAP1B
Column: pone.0200003.s006.txt--Unnamed_1020

Genes (111): SYNGR3, CHD7, SIVA1, VAMP8, NFKBID, FSCN2, NEK7, CPEB4, SRSF5, CLCA2, SLC4A7, PPP1R9B, HMGCL, USP19, SEMA4F, PSMD8, FGF21, LRRK2, PLA2G1B, SREK1IP1, GBA3, FOXP3, PACSIN1, SPTBN2, UBR3, CFB, PTK2B, CCKAR, GAL3ST3, DOK4, RGS7, NR5A2, OLFM3, GRIP1, SLC1A1, TMEM64, ASIC1, LCT, GIT2, SLC8A3, ZNF649, HRG, P2RY12, PLA2G2D, POLA2, RIC8B, PSME3, RPLP2, BCL2L11, ADAM17, EEA1, PLD1, UTS2R, DOK2, NFATC1, HDAC4, MED30, IRAG1, GHRL, STAU2, FOXL2, ALDOB, ABCA7, SMARCA2, SFRP1, PIK3CG, POLR2D, ADCYAP1R1, RAB13, CSNK2A2, TRAF2, GJA10, SOX30, NLRP10, PRLR, TBK1, TXNIP, PTGIS, OR5AC2, UFSP2, LCE1C, DYRK1B, ARNT, SLC51B, TRAF3, SPATA13, ELOVL3, ATM, NDUFS5, HNRNPA3, KIF14, SRR, TUBGCP4, HDAC3, TNNI1, FKBP1A, TP73, VLDLR, LRRC59, SEC24A, FGF7, FURIN, PTPRK, SLC1A3, PROM2, CEBPA, NFKB1, RAF1, CALCRL, FERMT2, TMED9
Column: pone.0200003.s006.txt--Unnamed_1021

Genes (110): STX2, EGFR, SLBP, HOXA2, GNAZ, EIF4E, LMOD2, OR2A14, OR13C8, TADA2A, STRC, CX3CL1, KCNJ4, F3, OGT, MOCOS, CBX2, SLC26A2, HMGA2, CD55, SLC33A1, CYP4F2, CDH13, FYN, KLHL2, DSC1, AURKA, KDM6B, OR7A10, DAPK1, RBPJ, STOML2, SIK2, GGA3, RASGRP1, OR2B3, TNFSF4, ABI1, STX11, MTHFD2, FYRD1, PSMC1, BRCA1, LRP1, FMO5, KMO, MAP4K5, GAS2L1, HIF3A, ELK1, MYLK2, PMPCB, HYAL2, NDP, ISL1, RTN4R, P2RX1, ACOXL, DCK, THOC2, TBCC, LAMTOR1, CRH, PIK3CG, SLC11A1, NQO1, S100A8, FGB, GRHL3, PLA2G1B, WNT10B, ENTPD2, TTC23L, CARD14, CD74, GALT, MAPK4, MAGT1, LRRC55, CCL18, SNRPD1, KRT25, GPSM3, PSEN2, CTSA, GOLPH3, MAD2L2, CUL7, TNFSF15, FERD3L, CHRNA7, NDUFA5, TRIM23, DDR2, CLRN1, MASP1, GAS6, OAS2, EFNB2, DNLZ, PSMA8, BAX, CDKN2D, COX7B, GJA5, IL2RA, KCNB2, SMARCD3, NFKBID, SNX9
Column: pone.0200003.s006.txt--Unnamed_1022

Genes (106): SMAD5, PHTF2, RNF181, YBX2, GLRA3, RET, GDNF, EGLN1, LRRC19, SLC38A3, OR4A15, DZIP1L, CDC42BPA, SSX7, CLTC, OR51B2, RERE, ECT2, ITGB3, CD38, NUDT7, OR51L1, CNTN6, MIP, DDX54, PADI1, EDEM1, RAB3IP, CASP5, CD27, TRAF5, CYP1A1, PRPS1, FXYD6, LDHC, CACNB4, RHCG, HLA-C, CTSZ, SPHK1, SLC35B3, CSNK1D, KITLG, SKIL, RPS16, AMIGO2, SYMPK, FLOT1, SMARCE1, PCNA, VEGFC, TRAF6, CDC20B, TNF, MTCH1, PIP, PPP2R5B, CRLF1, SLC5A5, BCL10, CDKN2A, SPINK9, FOSL1, CHML, SIGIRR, MYRF, MBOAT7, EIF2AK3, DAO, DAPK2, RHOA, XPO5, SLC30A1, STEAP3, NUDT1, ALOX15, KRT85, NFKBIE, ERG, NUP62, OTX2, CPSF2, LIG4, CHEK1, OR4K1, S1PR1, ESR2, MTCL1, ACTB, CAMK2A, TCF7L2, SLC6A14, LZTS2, SELPLG, KDM4A, CD74, LAMB1, GPD1L, EPRS1, A1BG, SPAG6, MDH1, MDM2, NDEL1, ASB10, GATB
Column: pone.0200003.s006.txt--Unnamed_1023

Genes (109): ACD, PKD1L3, VPS41, MRPS14, SUV39H1, ALB, FADD, CYP17A1, SRF, EPOR, SLC25A21, TRIM54, UBE2J1, PSMD7, DUSP5, PHB2, HYAL2, RNF7, TPH1, DHX33, PIWIL1, OPRK1, CD59, RPS26, TRIM5, MAN2B1, ACTR2, MOAP1, EPCAM, MAP3K8, NELFE, EIF4A3, CNOT6L, NSG2, MUC16, ACACA, POLR2J3, IL24, ATP4A, FOXP4, SENP7, DUSP18, EGLN1, TYK2, ATR, GAD1, DLL1, ANGPTL4, CRHBP, AGER, DNLZ, RPL10L, NDN, B3GNT2, MAD2L2, TIPARP, AGXT, SAMD4A, CSPG4, CD40, SPPL2B, GIGYF2, CD14, PHYHIP, CNOT7, STRADB, C3AR1, VANGL2, RPS24, PGD, PPY, DUS2, LPIN1, ADRB3, MST1R, CDC37, COASY, CYBA, CCL3, STRBP, PPP2CA, HTT, ITGA6, ITGB1, CAPRIN2, COX6A2, RMI1, CHRNB4, DPYD, SMN2, DAG1, CNTN4, TMUB1, TNFRSF11A, TOP2B, SMAD9, DCUN1D5, BGLAP, ATF4, RGS9, NXT2, NME2, SQSTM1, PGM2L1, DHRS9, RNASET2, PTPN7, LRRTM1, FADS6
Column: pone.0200003.s006.txt--Unnamed_1024

Genes (107): SMAD3, RDX, P2RX7, RASSF1, TMPRSS12, AQP9, IL17F, PTGFRN, KNDC1, H2BC12L, MAPK8IP1, H2BC3, NACC2, ADORA1, GNAQ, BCL11B, ZFP30, RRM1, TAF9, DGKK, ITGAX, OR7A10, MANEAL, IMP3, KLHL1, SNCA, AGXT2, APOE, SEMA3G, FKBP4, BCL2A1, ADAM17, FBXL15, TBPL1, RPL19, ATP5MJ, MAP1LC3B, IRF1, CYP19A1, COPA, TGFBR1, UTP11, STX12, TSPAN17, CXCL14, PDZD7, LMX1A, DRAXIN, ATP11B, DAPL1, RAB10, PLCG1, CHIC2, PANK3, OR13A1, CAV1, EPYC, SOX1, SPACA9, COQ8A, TFRC, ADCYAP1, ADAMTS3, C5AR1, OPTN, OLFML2A, STYK1, TNFRSF19, CIAO1, NWD1, JTB, TNFRSF10D, HOXB13, TAP2, MRPS14, ALMS1, FLT3, LRPAP1, RGS14, PLXNB1, ZAP70, ARL13B, BTAF1, AXIN1, MMUT, TALDO1, CX3CR1, SCRG1, KEL, SLC2A8, ZNF649, GABRB1, PMAIP1, WFDC5, RAPGEF1, MYDGF, TIMM13, CNOT11, IMPA2, SLC9A1, ST13, DEAF1, OR13C8, RFWD3, JAGN1, SLC8A3, KAT2A
Column: pone.0200003.s006.txt--Unnamed_1025

Genes (108): NDUFV3, DCUN1D2, IFT80, TRAF7, OR2T8, MAN1B1, CCSAP, MTDH, GRM7, BCL9, BMPR1A, TPI1, CD33, CTNND1, NAMPT, TRO, CENPV, H2BC21, SLC22A8, TGFBR2, PRTN3, SLC16A1, FCN1, SP100, NUP93, JPH4, RNF146, SLC22A4, HNRNPD, HSF1, ALG10, SLC52A3, CHD7, SPDEF, IGF1, UCN, RPGR, IL17RA, CD46, SSTR4, MIP, IRAK2, PYCARD, ATP6V1H, AUTS2, XPOT, PPP2R1A, NRTN, IFNA6, ROBO2, DCDC2, IL5, FBXO6, WRN, MFHAS1, CD55, GOLIM4, SPEF2, PNP, HNF1B, CXCL9, KIFC1, PLXNA1, UBE2S, ZC3HAV1, ATP5MF, UBA7, DENND6B, PRMT2, CYP2A7, CSRNP2, HSD11B1, ARRDC4, NOG, SLC10A5, CSRP3, TNNT2, AGT, INTU, SHARPIN, ADGRE2, CAB39, MAGI2, CDH4, BCL3, RUNX1T1, ALAD, NLRX1, TNFRSF6B, UBE2B, TSN, ACE, KATNAL1, SELENOS, NGFR, ZBTB7C, LPAR1, ADAMTS15, LLGL2, THAP1, UNC5CL, SUCLG1, WNT1, PTPRK, ADAMTS6, HEXB, LEP, TRHR
Column: pone.0200003.s006.txt--Unnamed_1026

Genes (108): BBS2, PIKFYVE, PPP1CB, SPTSSA, DHRS2, MYH10, TRIM23, DMD, GIMAP5, PF4, NFKBID, KIF5A, SERPINA2, DLG1, NFE2L3, CLSPN, POLR2C, SPON1, ATP6V1E2, TBC1D9, LPIN1, GRID2IP, ARHGAP21, ARX, MCM3AP, FOXC1, KIF14, FBXO44, ANPEP, HCN4, DHRS3, RPS18, PPP3R1, FGF3, MYH9, PIK3CG, CCL11, DGKE, IFNL1, ADCY2, TRIM34, OR10G7, APOC2, SLC39A5, VN1R4, MAP3K5, SLN, KLK8, KRT33A, ADCY3, KCNJ4, HAMP, PPAT, KRTAP4-5, RXRA, ANKFY1, PRPH2, CCT7, KMT2A, EMP1, IHO1, TIRAP, RACGAP1, SEC62, PROZ, SLC1A3, SEMA3A, THAP12, CALR, BBS10, HSPH1, FZD4, PDGFD, NOTCH1, MTRF1L, MRAP2, IER3IP1, CHI3L1, AVP, KCNJ14, ALDH1L1, CSNK1D, JAK3, CD55, DYNLT1, MAN2B1, GBX1, N4BP2L2, DCTN2, ROCK1, ATP8B2, IRAK2, DYNC1LI1, PCGF2, SLC11A1, OXTR, RAB8A, TIMP2, PSTK, TMX2, MEPCE, PLXNA2, OAS1, DOCK2, LMBRD1, PTGIR, OR10J5, PPP1R12A
Column: pone.0200003.s006.txt--Unnamed_1027

Genes (107): MYOD1, CD40LG, PRKAR2B, EPHB4, BAG4, CASP3, LRRC17, CALCRL, CLDN23, RUNX3, RAB11A, WAS, MIS18BP1, NRCAM, ROCK1, CEP72, TGFB1, SOX10, MAPK3, TRIM26, RABEPK, EEF2K, HABP2, NIFK, ADM2, PRICKLE1, CYB5R3, RACGAP1, CALD1, ACTL6A, DBH, TPD52, MEF2A, MEF2C, ATP1B2, SLC5A3, MIB2, AIMP1, BCL10, P4HTM, OSTN, TNFRSF13B, AXIN2, E4F1, ABCC4, SLC11A2, UPF3B, BRD7, TIMM50, POLR1F, PDCD1LG2, CLU, GABRB2, TIGAR, TIPIN, MAST2, LILRA2, THRA, HIP1, DZIP1, ALG12, ATP5MG, B9D1, LPIN1, BMP15, OPRL1, TMEM129, FZD1, OR51A4, SCGB1A1, LIF, PHOX2B, HMX1, RILPL2, ADH4, GDF6, ACOT7, ZCCHC9, IFI16, OMD, PGM5, SHC2, EGF, DDX20, ACOT2, HIKESHI, IYD, EEA1, KCNK13, MAP1LC3A, SLC7A5, RORC, CTDSP2, FADS3, TPR, ABCA1, GPAM, KDM4D, TXN2, GRB2, ARHGEF18, CD93, SUCLG1, IRGC, WNT4, BAMBI, ASRGL1
Column: pone.0200003.s006.txt--Unnamed_1028

Genes (108): ZNF280B, CELF2, RAB25, MAFA, PHLPP1, DNAAF4, DCTN1, CD3G, MAGED1, RNF13, CMTM3, NTN3, CCNT1, SERPINE1, LANCL1, HCN4, AGBL1, KLF13, LOC102724197, IL18, DSCAM, NUCLEOLIN, CLN3, TALDO1, OR10K1, NRL, UQCR10, TBC1D2, KCNA1, TCF20, CCL17, CERS5, APPBP2, AKT1, NFATC2, ALS2, CD74, SLC27A3, ENO3, SRCIN1, PDPK1, PPP1R2B, ZBTB7A, KEAP1, LARP1, ATP2B4, LRP2, UBQLN1, MYBPC2, KISS1R, PRDX3, EDNRB, CAMK2G, EDN3, ACTA2, PCBP3, KDM1A, NME2, PSMD7, MYLK2, GK2, BMP5, ZDBF2, RGS11, SYNGR1, SMAD5, SLC10A7, ATG5, RANBP1, C1S, CBLN4, HOXD13, IRAK3, S100A1, GRB14, RC3H1, HDAC1, KMT2E, BIRC2, CSF2, PSAP, KCNJ5, DOC2B, ANXA1, ACVR2B, KLRK1, GTPBP4, HDHD3, ADCY5, HCLS1, ZNF385A, NHS, RBP3, NKAP, TBCCD1, GJC1, HES4, SEMA6B, KCNAB2, SH3BP5L, EMC8, GNAI1, PRDM14, CD180, MLH1, PIK3R1, PCYT1A, BACE1
Column: pone.0200003.s006.txt--Unnamed_1029

Genes (106): UBE2E1, PDE3B, CFLAR, BEST4, RRAGB, PRELID1, AKAP5, ADRB3, PSKH1, SORD, ANK2, PDE6H, RPL26, FAHD1, GGH, SIRT2, OR13C9, RGN, CNOT6L, ASB2, ISG15, ELK1, SLCO1B1, SEC24D, MTUS2, CXCL13, KLHL2, TNFSF4, TRAF3, RPL7, CAV1, MUC7, MTHFD2, SASH1, RCSD1, MT2A, POLR2A, SPIDR, ITPR1, ACER2, CDKN2A, HTRA2, TMEM178A, INS, APBA1, AXL, CA7, FOXP2, NUCLEOLIN, PREX1, CHEK2, PER2, PSMC4, PRAMEF8, ACTR2, USH2A, SFRP2, AREG, PAX2, PKD2, XDH, KIFC3, GREM1, TUBA4A, SLC39A5, MARCO, MAS1, CLPP, SOX14, SLC35D2, CALY, SEMA6A, ARHGAP15, CDH1, AGPAT5, DLK2, RABEP1, HAND2, ACR, ZNF197, CDC42BPB, IFIT1, YWHAQ, RPL7A, EZR, ACE, KDM8, TCEA1, CCR1, ANAPC15, TRPC4, SPEM1, MAP2K2, MYH7B, VGF, TMPRSS9, SYT15, RYR3, CIMAP3, CD38, PLAUR, NEO1, OR8U1, ATP6V1A, GUCA2B, SFN
Column: pone.0200003.s006.txt--Unnamed_1030

Genes (107): PSME4, ANAPC1, ATM, DRAM2, TAS2R39, APEX1, STK16, MTM1, ID2, KCNRG, IK, TBL1XR1, PLXND1, PAFAH1B1, CNKSR2, PTGIS, PDGFC, C2CD4B, OR2T29, HDGFL2, MOV10, BRIP1, TTC19, DCTN3, AMY1A, MED12, IL9, CLCN3, SPP1, CYP11B2, RASGRP2, MTA1, PRM3, NABP1, P2RX1, PCDHA12, IFIH1, CTSS, HLA-A, GLI1, FGF23, TOLLIP, BIRC5, GABRA5, PRKD2, MTMR1, DLL1, CD3E, SPTLC3, TRAF2, MFF, CCDC13, CYB5R2, ATP6V0B, SPIRE1, HEXIM2, TRPS1, SMAD3, SLK, KRT25, EBPL, LDLRAD4, B3GAT3, MGARP, IL7R, ARNT, RGS3, CARNS1, RNF19B, GFI1, TFEB, MICALL2, CTRB2, PARK7, COQ8B, MC4R, TAP1, GALNS, KAT2B, IPO7, RASAL3, NR1D2, SOHLH1, GBP1, PDCD6, SORT1, UCN3, PGBD1, BAIAP2, ERBIN, OR2A2, FTMT, TLN2, TMBIM6, MYH4, VSIR, SLC27A1, CDK10, MAPK8IP2, CXCR6, ZNF571, COL5A1, GPR55, TRAF6, INHBB, CFI, SOS1
Column: pone.0200003.s006.txt--Unnamed_1031

Genes (107): CSF2, SMC6, GLO1, ATRAID, GPS2, APOA1, CORO7, ANKRD26, GLUD1, MED1, FGF9, NAGA, IL2, CLGN, PLCB4, OR56A5, GPR143, ERN2, SP4, NDUFA1, PMS2, GNAT2, ADAM17, S100B, STAT3, MAP1LC3B, ITGAX, KDELR3, GNB3, TRANK1, FLRT1, INSL3, MIA3, LIFR, EHD2, SNX18, YLPM1, HAO2, ACP3, UBE2D3, ECM1, CHRNA5, COL11A1, GIT2, HID1, NLRC3, AMFR, CYP1B1, UCP3, FARP1, GRIN2A, ACTR3, CHRNB2, RPS13, HSPA1B, ARFGEF2, AKT1S1, CTSV, IFNA5, PRKAG2, SRC, SHMT1, CD3D, MAFF, OXER1, MACF1, IFIH1, TERB1, FOXE1, UPK2, PAK2, GADD45B, SLC43A2, ARF6, TNFRSF10B, CD79A, KCNIP4, LDHB, ERRFI1, KDM2B, TBL2, FES, LMX1B, CEP57L1, PGLYRP2, GNAQ, FBF1, PSMA6, SORBS1, TRIM32, TICAM1, CRH, ERCC4, TPGS1, STAB2, CCL15, MST1R, NME1, OR4E2, RGCC, RTP3, FGF19, DLG4, B4GALNT2, EPN3, AURKA, BCL2L11
Column: pone.0200003.s006.txt--Unnamed_1032

Genes (106): CCNL2, TNK2, OR6Q1, HSP90B1, HSPA8, SLC4A5, ADGRL3, DMD, PHOX2A, ARF6, SPACA7, UPK3A, RIN2, SLC9A1, NDUFB4, GJA1, SEMA3C, ABCA7, RABIF, MT3, WWOX, RAP1GAP2, CEBPA, UGT1A8, RRP1, PLCL2, STK26, ARHGEF19, DMTN, VPS41, EPHA1, GOSR2, GRM8, WNK4, GDNF, USP43, TAS2R60, ITIH6, UNC119, ALS2, PCID2, WNT5B, CELF4, NUP88, ACOT12, CDK1, ZNF451, COX7B2, BNIP3L, CERT1, TKFC, ODAM, NLRC5, NRXN3, BNIP3, B4GALT1, OR51B2, TMOD1, PIP5K1A, NEUROG1, GFRA1, NIM1K, DDO, IFI27, SNAP29, GAL, JPH4, NCKAP1L, SGK1, CD34, RPS6KA6, LRP2, SMURF1, PAG1, ABT1, YAP1, PTPN11, PAPPA2, TFAP2C, EIF2S3, NCOA1, PPP3CC, EFNA2, SNX5, RARA, KIR2DL3, MB, ZIC1, CDC23, CUL7, MBOAT7, EPHA8, MECP2, ARHGEF11, OR2A12, ALDH1A3, FAM20C, PSMD8, SERINC3, TNFRSF12A, ENC1, HDAC11, CYB5R2, PPP1R15A, PRKACA, CTLA4
Column: pone.0200003.s006.txt--Unnamed_1033

Genes (108): SMAD4, RPH3A, ADAMTS5, CAV2, EP300, CBX5, RAB11B, FMNL3, SELENOS, PIAS1, CATSPER3, OR5B3, MUL1, MYL3, PPP3CA, GTPBP8, VPS13A, KBTBD2, MGLL, IFNA6, NRG1, RXRB, PNPO, AGRN, ACIN1, PTPN5, KDM5A, RTEL1, GH1, RPS6KB1, NCEH1, SLC25A45, PTGS1, YME1L1, PHLDB2, RHBDD1, RAB6C, GOPC, VARS2, PPARA, PI3, SSTR1, AGTR2, OR11L1, ANO6, LTBP3, KIF6, NOL3, ITIH4, ARHGAP17, WIPF1, ATP6V0D1, SNX6, SLIT3, ATP13A1, DCTN6, THPO, GBX2, NT5C2, SLAMF1, OR5P3, TFAM, MMP7, F12, GLMN, EXTL2, WNK1, DUSP10, EIF2S2, SLC16A3, GDF11, ZDHHC6, RGS19, ZFP36L2, HLA-DRB3, CSRNP3, OR10H5, SYT5, CYB5R4, PLA2G4E, CHRM5, PROS1, MAP3K20, H2BC9, SEMA4F, ID4, EPHA8, KDM6B, GSN, UBA3, PTGFR, MAP2K5, AR, LIMD1, TFR2, AIM2, ZDHHC21, ANK1, CRTC1, YTHDC2, KITLG, MICALL2, TLR3, MYORG, NKX2-5, XAB2, TNFSF15, FGF13
Column: pone.0200003.s006.txt--Unnamed_1034

Genes (104): RANBP1, NPNT, DKK1, GLRB, TFDP1, DSC2, SKI, ALDOA, MNAT1, CENPO, CAT, PLA2G10, IP6K1, RALY, CORO1C, KCNE3, TNFSF15, NOTCH2, LEPROT, SERPINB10, CDC25C, IFT57, NCR3, OR5D18, RPL10A, PPT1, OR13A1, FMR1, ABCB9, ZFHX3, MYO6, CCL5, GCKR, PLEK, CREB3, BCL11B, DYNLT3, OPRK1, MSH2, MAP4, SLC15A4, EIF2AK4, PSMD10, YOD1, SYNJ2BP, CD248, HACD2, GFI1, DRD2, KIT, ARHGAP22, JUP, GRIN1, PIPOX, G6PC3, KATNB1, LARS2, GUCY1A1, ATIC, GPC1, POLR3G, RAB18, VDR, IFIT3, WNK2, CLSPN, UCP2, NSMCE2, MAP4K2, XBP1, KCTD8, VAMP4, FLT4, TMEM106B, TAL1, ADRA2A, CAPN15, MACROH2A1, TIMM8A, RAC2, TGOLN2, ZMYM4, TBC1D3B, EPRS1, ADORA2A, NIPBL, SHOX, LIMK1, NDC1, C4A, BPNT2, PARG, PSMD14, CHRM1, VANGL2, IFIT5, SRCIN1, MRPL44, GUCA2B, LEO1, RANBP9, WNK4, RASAL3, SELL
Column: pone.0200003.s006.txt--Unnamed_1035

Genes (105): B3GAT3, CYCS, KRT34, SMO, WTAP, SAG, IFNA14, BACH1, PKHD1, GATAD2A, TANK, STEAP1, JAKMIP1, COX10, WNK2, PSEN2, FZD8, DISC1, BCAR1, PIM1, ARHGEF19, KDM5B, SH3PXD2B, AIRE, MACF1, ATP1B1, CCL3L1, RPS6, STOM, LRAT, GLRB, ZNF451, CD58, PRKACG, F2, FGF6, OR8K1, GSTM2, CD28, KHK, PPP1R15A, ABHD11, ETV1, TRIB3, CSF3, RARA, NOS1, HCLS1, SAT2, IL1A, ARHGAP21, TMEM67, APOE, CELSR2, RIPK2, LHX1, CLIP2, AKAP1, KIF17, CSK, MLH1, ARSF, PDCD10, ZNF750, SLC25A18, CTNNB1, CDKN1A, HK2, ESRRB, EPN1, FARP1, ZNF407, SHANK3, TRPV1, TNFRSF25, ASL, MAVS, TWIST1, MYH2, CEP164, PIK3CG, H3C7, EDN1, CRKL, CATSPER4, TUBA1C, FH, SLIT2, BAG6, RPL34, CNP, HMMR, SLC11A1, ATP5PB, MKKS, XDH, SFXN3, ING1, RACK1, TNMD, GRIN3B, COX15, VHL, XRCC5, HLA-G
Column: pone.0200003.s006.txt--Unnamed_1036

Genes (106): TNKS, LIAS, PYGL, LYN, YY1, CLTB, IL6ST, IFIT5, RNF4, TM4SF5, EPM2A, TMCC1, MAP3K4, DPM1, CTNNB1, DISP3, RSPH1, BID, DHX15, HOOK3, HGSNAT, PRKAR2A, ERG, HES1, NHLH2, OAS2, NDUFB8, UBE2E1, AMOTL1, ELP2, PAFAH1B2, GH1, STK11, JUP, NGLY1, DOK7, MPDU1, STRADB, STK36, MIPEP, PPP6R3, EEF1A1, ZNF460, OSR1, RAC1, SEMA6B, TIAM2, LLGL1, ACKR1, HSCB, IST1, ECRG4, NOS3, KNG1, RAB14, OR5J2, SASH1, CCNL1, F2R, CDKN2B, SFXN4, SCN2A, BTLA, LRRK2, ITCH, FOXQ1, ABCC2, WNT3A, PMAIP1, HSF4, SLC38A10, GRIN2D, RTRAF, HDAC4, KIF1C, SP7, UBA1, ATP6AP2, RPS9, FGD4, ZNF24, RNF2, FN1, THOC1, AVPR1B, ZCWPW1, ANP32B, IFT52, LANCL2, CNPY3, CDC16, CASP9, SYNE4, XBP1, DVL2, TLR2, OR13J1, PDPK1, UROS, PI4KA, CSPG5, GNG13, ZNF385A, RFK, PYHIN1, HPCA
Column: pone.0200003.s006.txt--Unnamed_1037

Genes (105): SPICE1, PPAT, OS9, PIGO, CHMP1A, CREB3, SLC3A1, DNMT1, GUCA2B, MINK1, NECTIN1, CDK5, ARHGEF7, APBA1, CD53, CNEP1R1, RANGAP1, USP35, ARHGAP35, NKX2-1, MAP2K1, DBI, LTF, SLAIN2, TSKS, KLKB1, FGF2, PRNP, KCNA3, LRIT3, EDEM1, SH3BP4, WNT11, SBK1, PTGS2, FTL, RGS14, TRPV4, TTYH1, MBD3L2, SMAD1, IFNA2, BARX2, SLC4A2, KLHL41, EDN1, CYP46A1, DTL, CHMP1B, ALG6, ARFIP1, ERP44, HERC1, ADCY9, FOXE3, ANKRD17, VPS50, TGM2, PSMB1, NDUFC2, HSPBP1, MADD, HLA-DRB3, MAFK, HOXB3, ZFR2, MLC1, UGT2B17, SGMS2, SLC44A2, CCL20, DDX46, RBM4, REN, BIRC5, LAMP5, SLC26A9, WNK3, STING1, UNC93B1, UBE2B, NR4A3, EVX1, ACVR2A, MDH2, POU3F1, THRB, ZBED3, ROCK1, HHLA2, SLC35F6, BSG, SPG11, SAT1, ADCY4, GCH1, RHOG, ABCC2, SLC25A15, NCR3, CBLN2, ABI2, NELL1, CCL2, FOXO3
Column: pone.0200003.s006.txt--Unnamed_1038

Genes (104): PCDH11X, ARHGAP4, RAD51C, AGPAT2, HAMP, B3GAT3, BLM, NEUROD4, CDK5, EXOC1, UBAC1, TIAM2, RBM38, PML, SH3RF1, SIRT1, RPL18, NPY, JMY, DLX2, AJUBA, HDAC2, STUB1, JUN, OR4E2, CSN1S1, PDGFRB, PSMD1, SERINC4, OSM, IL1RAP, PTK2B, ARFGEF2, TNFRSF14, TRIM28, MAP2K5, ADGRG1, DRD5, HACD4, PDGFB, PNPLA6, SHCBP1, OAS1, FAIM2, IL1B, TWIST1, CXCL11, RPP25, ADA, CD6, TNNT2, ADRA2C, TUBG2, ESR1, CTCF, MIA2, MAP2K2, PSMC4, INTS3, STAB1, AATF, OPN1MW2, PBK, P4HB, PRELID3A, KISS1, CSF3R, OR6C1, FGF18, SLCO1A2, SIN3A, RNF31, NEK2, H3-3B, CHKA, MLH3, RSU1, TAAR9, VPS35, MALSU1, NRCAM, TAF2, SLC11A2, SYT1, FDX1, UQCRB, PDHA1, NUP62, DDAH2, DDX39B, BSG, RNF222, FKBP1B, CD9, ACVR1B, HIPK3, GNGT1, BPTF, PABPN1L, PDE4D, GSTM2, IFNA21, RC3H1, KMT2A
Column: pone.0200003.s006.txt--Unnamed_1039

Genes (101): CUBN, UCP3, CERS5, CRHR1, ATR, RPL35A, RPL3, HOPX, ZNF706, MBOAT1, DLG4, ARHGEF5, OR4F5, CD40LG, OR4F15, RHOG, NCOA2, NDUFA3, DUSP6, STOX1, PAF1, SLC39A4, AK3, RAPGEF2, SIDT2, FLOT1, DST, HOMER3, FSTL4, NSMF, COG4, HELT, HACD3, HSPB1, TAP2, PDIA3, AP3B1, CALCRL, CSPG5, ST3GAL1, SOX9, MOB1B, PKMYT1, PARP16, IL1A, CRYZ, RAB22A, CXCL5, OR2A12, SIAH2, LMAN2, MTA2, COL16A1, DENND3, VSIG1, IL15, SLC38A3, CTTN, TIMP1, NDUFV2, GHRHR, HTRA2, ZNF490, SCN9A, PAX7, MDH2, CORO1B, TSPYL2, CEP192, GEM, BECN1, KRT18, SLC20A1, SNX16, HYAL1, KRT13, DBNL, CRYBA2, CCL1, PTGIR, COX6C, PSMB6, ZNF75D, CPEB1, BSG, TADA2A, ANKRD6, UNC5B, AMFR, SHROOM2, TRIM24, SMURF1, RHEB, PLXNA4, LARP1, ABCA9, CFTR, TEKT5, LAMP2, RAN, ARFIP2
Column: pone.0200003.s006.txt--Unnamed_1040

Genes (103): PEX6, CASP3, KARS1, NEDD4, CD72, RPL14, ATP1A3, PDIA6, FA2H, AURKB, HIF1A, H1-0, OR7A17, NOVA2, SDC2, HEXB, H4C5, UNC5A, ACTN2, SNX7, C1QTNF12, STX1B, FGFR1OP2, OR9K2, ACOD1, NCSTN, WNT11, GRTP1, ATP6V1B2, FYN, ATP5IF1, MDFIC, SH3BP4, GGNBP2, ZFPM2, SQSTM1, RPS16, MYO10, ERBB2, COPS8, G6PC2, BCAS3, MEF2A, FFAR2, GPR101, DBN1, ADAMTS7, CARF, OR2A2, CDK1, MMP21, ZDHHC17, MSX2, SLC1A4, CLASP2, CIDEA, SPRY1, RNF43, PCDHA7, TLR1, IL6, BAG3, GLRA1, SLC23A1, THOC5, PTPN11, KIF11, CCDC88B, RHOA, SETD6, SRMS, ATP6V1E1, MRPS21, RAB36, WNT9B, CLIP1, PRKD1, ANAPC1, GPR68, SLC46A1, KCNE3, IFNA5, PYDC1, SIRT1, PPARGC1B, STBD1, IFT88, MCCC2, MAP2, CALCA, KAT5, ABCB11, SSTR5, TGFB1, ITM2B, CASQ2, NLRP12, POTEF, RPS15, SEMA4D, PDE3A, PIK3R4, DNM1L
Column: pone.0200003.s006.txt--Unnamed_1041

Paper: PMC6049916 (part 132 of 145)
